Gene lists read by software from the paper's tables and supplementary files (Rummagene). Names were converted to human gene symbols, whatever the organism studied; row order is not kept.

Genes (178): ALAD, AMY2A, ANAPC1, ANAPC5, AQP7, ARID4B, ASS1, ATAD3B, CENATAC, CENPL, CHD4, CHMP3, CIAPIN1, CLTC, COQ7, COX18, COX6A2, COX6B1, CRKL, DAP3, DDX46, DDX59, DGCR6, DHX15, DIAPH1, EEF1G, EIF4ENIF1, EIF4G2, EIF5A, EMC2, ERAL1, EXOSC1, EXOSC9, FAM78A, FANCM, FASTKD5, FBXO42, GALP, GBF1, GEMIN7, GOLGA2, GOLGA6B, GOLGA6L9, GOLT1B, GPS1, GTF3C4, H2AC11, H2AC21, HEXIM1, HHEX, HLA-B, HNRNPA1, HRCT1, HTATSF1, IMMT, INTS10, IPMK, IPPK, IREB2, ITPA, KDM1A, KDM5C, KRTAP3-2, KRTAP4-6, KRTAP4-8, LAMTOR4, LCE1B, LRRC37A2, MAX, MBD3, MED23, METTL3, MLLT1, MMS22L, MRPL19, MRPL23, MRPL27, MRPL46, MRPS14, MRPS22, MT1B, MTA2, MTERF3, MTERF4, MTO1, NBPF9, NOL9, NOP16, NPIPA8, NSL1, NSUN4, NUCLEOLIN, NUDCD1, NUMA1, NUP160, NUP205, OR4F5, ORC3, ORC4, PEDS1, PEX1, PEX12, PFDN2, PLGLB2, POC1A, POLR1D, POLR3B, POLR3K, POP1, POTEM, PPIAL4G, PRORP, PSMC2, PSMD1, PSMD11, PSMD12, PSMD14, PSME3, PSMG4, PTBP1, PUS1, RAD50, RANGAP1, RBM48, RNASEH2B, RPF1, RPP14, RTN4IP1, SAMM50, SCAF4, SCAF8, SDAD1, SEC61B, SEPHS2, SGF29, SKA1, SP2, SPCS2, SPDYE1, SRCAP, SRP68, SRPRA, SRRM2, STRIP1, SUCLG1, TAF1D, TAF5L, TARDBP, TBCE, TCERG1, TEX10, TFAM, TFAP4, TFB2M, TIPIN, TLK2, TNPO3, TRAPPC11, TRAPPC6A, TUBGCP2, UBAP2L, UPF1, USP15, VBP1, VCF2, VMA21, VPS26A, VPS45, WAPL, WDR70, WDR83, WRAP53, XRCC6, ZC3H8, ZNF207, ZNF407, ZNG1A, ZWINT
Column: ncomms15178-s7.xlsx-Data-K562_None_only
Caption: Supplementary Data 6Non-targeting vs safe-targeting. Lists of genes that are differentially identified when using either non-targeting or safe-targeting controls

Genes (19): ARL10, COA6, CTDSP2, DHX30, FAM25A, H2BC21, HSPD1, MRPL3, MRPL48, NEK2, NPIPB3, RPS24, SDHC, SKP2, SNIP1, SSX2, TSC22D2, TTC4, TXN2
Column: ncomms15178-s7.xlsx-Data-K562_Safe_only
Caption: Supplementary Data 6Non-targeting vs safe-targeting. Lists of genes that are differentially identified when using either non-targeting or safe-targeting controls

Genes (132): AFG3L2, ANAPC5, AP1G1, ARIH1, ASH2L, BCL2L2-PABPN1, BDP1, BMS1, BRAT1, BRD4, BRD8, CACTIN, CD81, CDC26, CENPE, CEP43, CHD8, CMAS, COG3, COG7, COMMD2, COMMD8, CUL2, DAP3, DCTN4, DDX20, DDX46, DDX51, DGCR8, DMAC2, DNAJC2, DNAJC8, DNM1L, EEFSEC, EIF3M, EIF4G2, ERAL1, ERCC1, ERCC3, ESF1, FRG1, GAPVD1, GPR107, GTF2H2, GTF3C6, H2AC12, HNRNPA1, IDI1, KANSL1, KIF14, KLF16, KPNA2, KRTAP4-8, LARS2, LIPT2, LOC102724197, MAFK, MED12, METAP1, MLST8, MRPL33, MRPS18B, MRPS22, MRPS23, NACA, NBPF11, NCAPG2, NDC1, NDE1, NHEJ1, NIPBL, NPIPA8, NUP133, NUP205, ORC4, PGS1, PHAX, PICALM, PIK3R4, PIM2, PRPF40A, PWP1, PXK, RACGAP1, RARS2, RBM27, RPP40, RPS19BP1, RRP12, RTTN, SAMD4B, SF3B2, SFPQ, SIN3A, SLC25A10, SLC35A1, SMN1, SNW1, SRF, SRPRA, SRRT, SRSF5, STUB1, SUGT1, SUPT20H, SYNCRIP, TBCB, TBCE, TEFM, TIMELESS, TIMM9, TIMMDC1, TMEM114, TRMT5, TRPM7, TSLIG3B, TTI1, TUBGCP6, UBE2C, UBE2D3, UCK2, URGCP-MRPS24, USP34, USP37, UTP18, UTP20, WDR25, WNK1, YJU2B, ZBTB7A, ZNF738, ZNF830
Column: ncomms15178-s7.xlsx-Data-Ramos_None_only
Caption: Supplementary Data 6Non-targeting vs safe-targeting. Lists of genes that are differentially identified when using either non-targeting or safe-targeting controls

Genes (24): ALG13, CEP57, CERS2, ECT2, FNTA, GLRX3, GOLGA6L6, GRPEL1, GTF2H3, GTF3C3, H2AC6, HSPD1, JMJD6, KANSL2, LAMTOR4, LYN, NDUFAF1, NPIPB3, RNF220, RPAP2, RPL13A, SDAD1, STX5, SUDS3
Column: ncomms15178-s7.xlsx-Data-Ramos_Safe_only
Caption: Supplementary Data 6Non-targeting vs safe-targeting. Lists of genes that are differentially identified when using either non-targeting or safe-targeting controls

Genes (205): ABT1, AKT1, ALG14, ALG9, AP2A1, ARID2, ATAD3A, ATP6V1H, BAG6, BOD1L1, BPTF, BRD4, BYSL, C1QBP, CAB39, CAMLG, CCDC47, CCNA2, CCNL2, CDS2, CEP55, CEP57, CHD8, CHMP4B, COQ10B, COX6B1, COX8A, CPSF6, CSTF1, CUL3, CYB5B, DBR1, DCTD, DCTN1, DCTN4, DDOST, DDX11, DDX24, DDX3X, DDX41, DDX59, DHX38, DLGAP5, DLX1, DNAJA1, DNAJC8, DOLK, ECT2, EIF3M, EIF4E2, EMC2, EMC6, EMC7, ERCC4, ERN1, ESF1, EXOSC3, FAM50A, FANCE, FBXL19, FBXO11, FTO, GADD45GIP1, GAR1, GEMIN2, GEMIN6, GEMIN8, GLE1, GNG5B, GOLGA6L9, GTF2H2, GTPBP3, H3C15, HIGD1A, HMGCR, HNRNPL, HNRNPM, IDI1, IMMT, INTS13, INTS8, ISCA1, ISY1-RAB43, KCMF1, KCTD10, KDM6A, KPNA2, LIPT1, LRR1, MAD1L1, MAPKAPK5, MAX, MBNL1, MED20, MED6, MIOS, MNT, MOGS, MRM3, MRPL11, MRPL19, MRPL40, MRPL46, MRPS9, MTIF2, NAA30, NACA, NADK2, NBN, NCAPD3, NCLN, NDUFAF2, NDUFB11, NIPBL, NMD3, NPEPPS, NPIPA1, NPIPB15, NRDC, NSMCE3, NUMA1, NUP43, NUP88, NUP93, ORC3, OTUB1, PAXIP1, PDIA6, PEX12, PFKP, PGLS, PHIP, POLR1D, POLR1H, PPP1CC, PPP4R3A, PRPF39, PSMD7, PWP1, RAB35, RACGAP1, RAD1, RANBP2, RBM33, RBX1, REXO2, RFT1, RIC8A, RIOK2, RPA2, RPL22, RPRD2, RPS27, SAP30BP, SART1, SASS6, SBNO1, SEC61G, SERPINB1, SKP2, SLC52A2, SMARCD2, SMARCE1, SNRNP35, SPI1, SPOP, SRRT, SSU72, STEAP3, STX18, TAF11, TAF1B, TAF3, TAF6L, TBCE, TFAM, THAP11, THOC6, TIMM9, TINF2, TIPRL, TMEM41B, TRAPPC13, TRIM37, TRIT1, TRMT1, TRNAU1AP, TRPM7, TTC4, UBAP1, UBE2J1, UFM1, UFSP2, USP19, UTP25, VARS2, VMA12, VPS18, VPS39, WASHC5, YRDC, YTHDF2, ZBTB35, ZFR, ZNF598
Column: ncomms15178-s7.xlsx-Data-U937_None_only
Caption: Supplementary Data 6Non-targeting vs safe-targeting. Lists of genes that are differentially identified when using either non-targeting or safe-targeting controls

Genes (8): CIP2A, MED22, MRPS14, MRRF, NOM1, NOP16, RPL10, UBE2NL
Column: ncomms15178-s7.xlsx-Data-U937_Safe_only
Caption: Supplementary Data 6Non-targeting vs safe-targeting. Lists of genes that are differentially identified when using either non-targeting or safe-targeting controls

Paper: PMC5424143
